Paper: PMC8560912 (part 2 of 5)
Source: Rummagene, which extracts columns of genes from supplementary tables. Genes are given as human symbols even where the study used another organism, and not in the table's order.

Column: 41467_2021_26502_MOESM7_ESM.xlsx-E-BL2_Del-GeneSymbol
Caption: frequent (95%mutated/CNA) and distributed among all subtypes, while activating PIK3CA and ERBB2 mutations were enriched5,6,2**4**  Supplementary Data 4
Genes (1838): SYCE1L, C10orf90, PCDHGA11, CMC1, CLPTM1L, TATDN2, LTC4S, PCDHB5, SSUH2, PCDHB15, TMPPE, CBY2, ANXA2R, MAST4, EGR1, NCBP1, TCF7, SLC12A2, FUOM, GLT1D1, SLC12A7, GAPT, EOMES, PRPF4, MZB1, MLKL, ACTL7A, CCDC69, MARVELD3, IL7R, ZBTB47, FAM216B, CAB39, RIMOC1, SIRT4, ZNF346, C2CD4C, SLC36A3, DBN1, BHMT2, RARS1, NIPAL4, RILPL1, DNAJC18, HSD17B2, RASAL1, CCR8, SLC46A2, NISCH, PDHB, LYZL4, CCDC71, GNAT1, CYP2E1, GEMIN5, HCN2, SMIM15, PAPPA, DUSP1, NOL8, RANBP17, CCL28, PFN3, TMCO6, HIP1R, OGFOD2, MGAT4B, NEK10, ECSCR, TMEM120B, CRISPLD2, IQSEC1, CETN3, HSDL2, UQCR11, CHSY3, SLC4A7, NADK2, FA2H, PCDH12, PTTG1, PRAP1, NAIP, CYFIP2, STARD4, OSBPL10, SLC26A6, MRPL50, MPHOSPH9, ABHD17A, FOXD1, LHFPL2, CENPP, EGFLAM, NOC4L, POLR3G, CDC25A, IL17RE, TMEM132D, GABRG2, FBXW11, SP140L, KLHDC8B, ANKRD34B, BRPF1, SRGAP3, PSMD7, MAP4, EIF4E1B, TAMM41, TMEM245, TESC, ANAPC5, OXTR, TMEM232, REEP2, TBC1D2, RAI14, ACOT12, TSPAN17, OXSR1, GOLGA4, BRK1, FAM124B, PPARG, MIDN, ARHGAP26, FAM151B, HACL1, ZNF621, SLC22A4, PCDHGA4, POLE, IL5RA, DHX29, SETMAR, PELO, NEK4, SP110, TGFBR1, SEMA6A, HDAC11, COMMD10, CCNB1, PRELID1, SLC30A5, PCSK4, KCNMB1, UGT3A1, NCOR2, PURA, PHAX, CD74, TTC1, MST1, AKNA, DAZL, PLK5, FBXW8, PAM, HNRNPH1, RTP3, MEAK7, ATP10B, ROR2, ARPP21, PCDHB7, DAG1, TERF2IP, RNF145, RUFY1, TNFAIP8, C3orf62, PSMD9, TAS2R1, RAD50, FOXE1, SUGT1, TNFSF8, GNL3, NPS, ENOX1, ZNF511, TRIO, GALNT12, TADA3, WNK2, FAM107A, CNOT10, PTCD2, CHFR, EMC3, PWWP2A, LNPEP, ZNF35, IL17RB, RBM27, ZNF354A, RMND5B, IL17RD, SOX30, SMIM2, FAM194C, SGCD, HNRNPA0, ADAMTS19, HCAR2, ANKH, CELSR3, NGLY1, TUSC2, ALDH2, F2R, DENND6A, DENR, RPL15, ADRB2, HSD17B4, TNIP1, KIAA1958, FGF10, TNFSF15, RILPL2, ATP6V0E1, IL31RA, SEC24A, UNC5A, ARSK, RAB5A, ACAA1, ZNF84, ZNF483, ITGA9, IRX4, STK11, SLC6A3, FGD3, TRNT1, SH3RF2, MLXIP, GZMA, PCBP4, HYAL1, ANKRA2, WDR48, LHX5, FOXI2, RFTN1, STX2, MKNK2, SPATA9, CTSV, LARP1, TTC33, OGG1, APBB3, OCLN, IL13, DDX41, NDUFS6, RGS7BP, PRRC1, SRA1, SUB1, CDC34, PRSS57, ADAM19, FTMT, GATC, TM4SF20, CDYL2, CCNJL, SRFBP1, SEMA3F, IRX1, CREBRF, FAM81B, KIF4B, KIF15, N4BP3, UBLCP1, C1QTNF3, HSDL1, KLHL3, SLCO4C1, STC2, PLEKHJ1, HNRNPAB, PROP1, GOLPH3, CLIP1, IQCF5, UQCRC1, SERF1A, XIRP1, DPYSL4, TMEM116, C5orf47, NPIPB15, AP3S1, DNAJC15, MFAP3, VENTX, CTNND2, CYSLTR2, DOK3, HDAC3, RAN, TTC23L, TBCA, TMED7, TIGD6, ZFP1, GPR151, HRH1, C6, AP1G1, P2RX7, TCERG1L, DNAH5, STX17, CCDC51, SERP2, ALS2CL, UBE2E1, ZMAT2, RFESD, YIPF5, POC5, POP5, NYAP2, GABRA1, ABHD6, CNTN4, ZNF484, UIMC1, ABITRAM, HAVCR2, MSH3, ARL6IP4, SLC25A20, TMEM115, SLCO6A1, BTBD2, CACNA1D, THUMPD3, NSA2, ARL11, CAMK1, PCDHA4, FBXL7, TRPC7, BCAR1, RAB24, TMEM161B, PCDHA12, PHLPP2, COTL1, RAD23B, GFM2, LIMD1, LRRFIP2, ACKR2, FBXO38, SLC35A4, RFWD3, FST, CTXN3, CWC27, RASGRF2, COX7C, UBP1, IP6K1, MED13L, TCF3, HRK, ANKRD31, NSG2, MED16, ZNF367, RARB, C5orf22, XPA, LRRC3B, SCGB3A2, SUSD5, IL31, CXCL14, CCDC152, PCDH1, MFF, TPCN1, NOP16, CABP1, SMC2, BHLHE40, MGMT, CHST5, ZNF23, NIPSNAP3B, MCIDAS, MED7, PPIC, FBP1, MYD88, RB1, SPEF2, ARSI, CENPK, SRD5A1, PPWD1, C5orf58, ISL1, MOGAT1, CDKN2B, SKP2, MUSK, PDE6A, GTF2H2, CNTNAP4, OAS1, DUSP7, CCDC180, TRANK1, ALDOB, SDR42E1, CDH6, ANKRD55, TMPRSS9, TMEM171, NSD1, TRIM36, TNNC1, ARL14EPL, CAMK4, OAS2, GLYCTK, CFAP251, TXN, IFNA16, CRBN, NR1D2, PCDHGB7, WDR31, DMXL1, TCAIM, PID1, HHATL, HTR4, COX6A1, RPUSD3, TXNL4B, ACY1, IL17RC, BDP1, PTPN3, SNRNP35, ADAT3, HYDIN, MACROH2A1, TWF2, RAD54L2, HEMGN, PCDHA7, RHOF, RBM6, CDC14B, PCDHGA6, PEBP1, IRS1, FCHO2, IL17B, KIAA0825, ORM2, CAPSL, BNIP3, CPEB4, DDX55, LPAR1, PCDHGB6, PDZD2, CD14, TRIP13, FAM13B, ZNF300, THG1L, UBA7, NUDT15, CLEC3B, CCNO, METTL6, MTAP, THOC3, LMNB1, FBXO4, PRRT3, PDGFRB, PGAP4, ZNF660, JAGN1, NUDT12, MBTPS1, GRM6, DAP, FAM193B, C3orf18, BTF3, ZNF385D, BRAP, VIPR1, INVS, TMEM38B, CENPN, CDKL3, RFT1, MIER3, USP19, SETD5, VPS37B, SYNPO, PCDHGB1, CIDEC, DDX54, ARRDC3, RPSA, PAIP2, AMIGO3, TCERG1, ATOX1, SFMBT1, TMED2, RPL37, DRC10, NEUROG1, CCDC122, TAL2, IFNA8, IL4, CDADC1, CAAP1, MYL3, TMEM43, HAVCR1, LRCOL1, MPHOSPH6, TRIM23, GRPEL2, SLC44A1, ZNF189, SCG2, XPC, MAPKAPK5, VSIG10, OGN, SETDB2, RAD18, CCR1, KRABD1, FYCO1, HPD, DNAAF1, CYP8B1, SP100, SLC1A3, ITIH4, MADCAM1, PCDHB12, SHROOM1, DHFR, SH3PXD2B, SCN11A, MLH1, ATG10, SLC22A5, PLK2, KLF4, DIABLO, CLRN3, CDH12, SLC23A1, PCBD2, PCSK1, SIMC1, GABRP, POU5F2, IFNA10, XCR1, NUP155, SOWAHA, REEP5, GABRA6, NUTM2G, CIT, TRIM71, NDUFA2, F2RL2, UQCC5, PKD1L3, FGF1, CX3CR1, ADAT1, MOCS2, SYN2, HNF1A, GHRL, ACSL3, C5orf15, AZU1, UBE2D2, GTF2H2C, MORN3, WDR59, SEC61B, DOCK2, TMEM42, LEAP2, RPL29, RNFT2, FAM120A, MYO10, IZUMO4, SPRN, ZKSCAN7, ZNF169, ALG11, ABHD5, ALAS1, TSEN2, CHST6, RCBTB2, NAA25, GALNT9, ARB2A, PCDHA13, WFDC1, ABCA7, PCDHAC1, CFD, RAD17, ASTN2, ZNF891, CYB561D2, FNDC3A, CAV3, HINT1, GRIN3A, FAT2, LRRC43, TLR9, SLC6A6, ATP2B2, FAM120AOS, NR2C2, C5orf52, FANCC, CRTAP, NKD2, SLC38A8, HNRNPA1L2, FBP2, PTEN, SPTLC1, TREX1, KIF12, MACIR, EPSTI1, TMEM132B, PXK, CLASP2, TARS1, PCDHGA3, ERP44, CCNG1, MYOZ3, PDLIM7, DNAH1, DOCK10, CDC25C, OR13C3, FNDC9, OMD, SUSD1, HESX1, CAMKV, ARHGEF3, MED4, PARP8, LRRC70, RFC5, ZNF354C, BRI3BP, CCDC66, ZNF19, GABRB2, ADAMTSL5, HABP4, OTP, STING1, SLC6A7, MRPL36, SLC4A9, CCDC70, CDH18, PTCH1, ANKRD33B, WDR55, CTRB2, CORO2A, APC2, TIMM13, PTPRE, SPDL1, CIMIP7, ISOC1, TMEM170A, LRTM1, PITPNM2, PAIP1, AMBP, SNRK, TRIAP1, CCL20, WDR36, HRH2, TICAM2, NDUFAF3, OR13C8, PKD1L2, HCAR1, STK32C, CTRB1, ARHGEF37, ANKDD1B, RNF34, RIOK2, HSPA9, SH3BP5, PCDHGA8, SERINC5, HPR, CYLC2, KLHL36, SPOCK1, TXNDC8, THBS4, ABCA1, MKRN2, ZNF619, SQSTM1, ATP6V0A2, TAOK3, SPINK1, CLTB, REXO1, XYLB, FBXO21, ABHD14A, KDM2B, P4HTM, LOX, CMTM7, EXOG, R3HDM4, FAM170A, CCR2, IPPK, PLCL2, PTGR1, MBLAC2, PLCD1, TMOD1, CDHR4, RBM22, FAM174C, LIFR, NPR3, CLK4, LSM11, G3BP1, NR4A3, INTS6, ENC1, DPH3, KISS1R, MTRR, RBM15B, PCDHGC4, TRAFD1, NPM1, SLC22A13, SNX24, SCAMP1, SMAD5, LCP2, CAND2, PDCD6IP, ACVR2B, EIF1B, HMHB1, MAT2B, TMEM132C, MAP3K1, PTPDC1, ELAVL2, ZNF10, IZUMO3, MMP17, B3GNT4, LMCD1, PCDHGA10, FBXW12, NMUR2, WSB2, IQCF3, ATMIN, DCTN4, DMGDH, PCDHA9, FNIP1, ERP29, COL27A1, MAP1LC3B2, PRKAA1, EAF1, LDHD, KCNH8, KCNRG, NEURL1B, MON1B, BOD1, CAMLG, ERAP2, TUSC1, SLMAP, POLK, GRXCR2, XTBD1, WDR70, TBC1D9B, GLRX3, FBRSL1, SVEP1, IRX2, PLAC8L1, ALDH7A1, TCOF1, MKI67, EFHB, THSD1, GRM7, ORM1, ERCC6L2, ABHD14B, VPS33A, WNT8A, TUBGCP2, ZFYVE16, SMARCC1, RAB35, TMIE, SLC34A1, PCDHGC3, ANKS6, TIMD4, ZNF502, LINGO3, CTDSPL, SLC6A18, FZD10, CAB39L, DLEU7, TIMP4, FASTKD3, UBE2B, EP400, JSRP1, CATSPER3, CNOT8, CNN2, KLHL9, RCBTB1, GALNT15, UGT3A2, PFKFB4, ZFP2, CPB2, TCTA, DND1, TPT1, PRR16, PCYOX1L, DNAJC25, CARD6, SPINK9, ECHS1, IL3, SPATA12, ZNF860, DTX1, GRK6, RPLP0, TMEM167A, AZI2, LRRTM2, SLC27A6, SNX18, GRIN3B, MCTP1, ZNF454, DEPDC1B, ATP7B, C16orf46, IRF1, VHL, ITGA2, ETF1, MXD3, MANF, TSTD2, GALNT10, ADCY2, PHF7, SCARB1, USP10, RSRC2, PTGER4, COL15A1, SLC22A14, ZNF608, P4HA2, SLC6A1, GLRA1, LTF, EDIL3, ZMYND10, RGMB, PTPN11, DCLK3, TCTN2, MAML1, CCDC13, JMY, NREP, RAPGEF6, STAB1, NEK5, GZMK, VDAC1, PRKCD, CRHBP, DNAH10, PALM, ZNF354B, CCT5, FSTL4, NUDCD2, ZNF605, IFNA13, CIMAP1D, ZBTB35, SIL1, FKTN, ANKRD28, TOPAZ1, SUMF1, PUS1, CCR9, SKIC3, TXNDC15, DNAH12, EIF4EBP3, RASGEF1C, ATP8B3, GPX8, C9, WDR82, XRCC4, ATG12, EBF1, F12, ACAD10, JAKMIP3, PANK3, LRRC63, RNF10, KCTD16, NIPBL, FSD1L, MRPL22, SLC25A30, SCN10A, COG3, RNF180, FBLN2, ERAP1, PCDH8, SLU7, IK, PRDM6, SPCS1, INIP, TSSK1B, SDS, PTBP1, HBEGF, UBC, PTBP3, OASL, LYRM7, PWWP2B, SLIT3, CRIPTO, DAZAP1, MINAR2, MTG1, TMEM158, EMB, MARVELD2, KIF3A, IL12B, CRELD1, MROH2B, DNAJC21, GRIP2, FSTL3, KGD4, KIAA1143, PLCG2, SERF1B, ERC2, TMEM231, ACADS, GCSH, PDE8B, SETD1B, ZDHHC3, SRP19, FBXO36, KLF16, RASSF1, CTNNAL1, FAF2, IQCF6, PCDHGB3, NUTM2F, LACC1, PTPN23, ZNF852, LYSMD3, OR13C4, PALM2AKAP2, NSUN2, CKAP2, COQ5, HIGD2A, PCDHAC2, SDSL, TEX10, HOMER1, CHCHD4, SHISA5, CMYA5, CAMKK2, CSNK1G3, SETD9, SF3A2, SGPP2, NANS, FBN2, CLINT1, KCTD6, HSD17B3, UTP14C, TRAK1, LMNB2, RNF126, MSI1, REEP6, ZNF821, NLN, CMC2, HDHD3, IFNA2, DRD1, CPLX2, ZSWIM6, ORAI1, SH3TC2, EFCAB9, FBXL2, GNG10, ELANE, RNF44, NDUFAF2, GLT8D1, RPS15, SPINK13, ZNF618, BSN, CERT1, LARS1, PRKAB1, SPINK14, ARL15, CREBBP, SLC25A46, HYAL2, MYRIP, COL23A1, HSPB8, HCAR3, SCAMP4, PCDHB16, ATRIP, PCDHGA7, CISH, ZCCHC10, F2RL1, PCDHB8, GIN1, BRD8, GORASP1, LSM7, FAM3D, AFAP1L1, PROB1, IL6ST, CCK, EPM2AIP1, FRG2B, CDC20B, RELL2, GPX1, SLC15A4, EPB41L4A, CHST4, FOXI1, ARIH2, PDLIM4, FAM169A, ITM2B, FBXL17, STT3B, GARIN3, ELOVL7, FRRS1L, IFNA4, SPRING1, NHP2, TNPO1, ARSB, COLQ, CSPG5, PAX3, SGTB, GAN, LMBRD2, FKBP15, LMAN2, PBRM1, ARF4, ASB14, CCDC92, PLA2G1B, SNCAIP, HK3, SUCLA2, ULK4, MAPK9, PAOX, STAC, CSRNP1, SV2C, ADAMTS12, BICD2, LRRC2, WDFY1, DCP2, SSBP2, TDRD7, PRTN3, RBMS3, MATR3, ZFR, MLYCD, CDC42SE2, AMACR, CACNA2D2, ATPSCKMT, SEMA5A, CAPN7, DYNC1LI1, NUP210, ANO10, CMTM8, ZCCHC8, MUSTN1, C5orf46, RIMBP2, IQCF1, KLHL40, MRPS30, ZNF664, FAM53C, C1QTNF2, WWOX, HECTD4, SPRY4, CANX, CAST, ZNF589, MISP, LPAR6, RNF123, CMIP, PGAM5, GAMT, CCDC125, ARL8B, ITIH1, MIER2, KAT2B, TENM2, PLCXD3, PCDHB14, SETD2, RNF130, POLRMT, PRELID2, KIF2A, ZNF662, AGFG1, AKAP11, PPP3R2, OR2K2, DYNLL1, ACOX2, IL9, FABP6, UTF1, KLHL18, GRIA1, IFNA21, PPP2CA, SUSD3, PLXNB1, RNF20, ZNF445, NEK3, PCDHB11, IQCF2, C19orf25, GPRIN1, DOT1L, LAMB2, RPL26L1, MOBP, WDR18, CCDC174, PKD2L2, ACTL7B, KARS1, RPP14, ACSL6, FAM114A2, AFF4, VAC14, GLG1, NKTR, LPCAT1, RAF1, PPP2R2B, GTF2H3, GCNT4, POLR2E, TNC, FAM124A, AGXT2, ADAMTS6, PCDHGA5, KCNN2, BARX1, BHMT, BSG, ADAM8, RANBP3L, DYNLRB2, TGFBI, MAPKAPK3, HSPA4, GPR62, TSC22D1, TPGS1, DHODH, CLEC3A, PCDHB3, TAF1C, NKIRAS1, PCDHA8, YTHDC2, PCDHB10, OSMR, OXNAD1, PTH1R, PLBD2, SMN2, CDK7, SPARC, PFDN1, NDFIP1, TBX5, EFNA5, ADAMTS18, UQCRQ, SLC6A20, BTD, ZNF883, AMT, RPS23, QRICH1, FARSB, PCDHA3, AGGF1, PP2D1, CCDC12, MSX2, ADAM12, UBE2E2, AOPEP, ATXN1L, SLC45A2, IFNA5, GDNF, NT5DC2, CHDH, PGGT1B, IFNA14, HMMR, DAB2, BAAT, MAN2A1, ZNF879, UTP15, TRIP12, CKMT2, TRAPPC13, UGCG, CCNI2, ST8SIA4, ERGIC1, GABBR2, SAR1B, VPS36, CDC26, RHOBTB3, TMEM89, CEP120, SNX30, RAD1, IHO1, GLB1, SHC2, SEC22C, TRAIP, CXXC5, TOP2B, C5orf34, ZCCHC9, GTF2F2, TMEM174, PCDHGB4, CDK2AP1, MBD3, CAMK2A, MRPS27, PCDHGA12, HARS1, P2RX4, MEF2C, ITIH3, LSM3, EPB41L4B, AACS, FGFR4, PDE12, IRAK2, SACM1L, VAT1L, DNASE1L3, TAT, GM2A, PCDHA11, KIAA1191, HP, SP140, MTX3, PJA2, PHF11, GFPT2, PRKAR2A, TTLL3, C5orf63, VCAN, CDHR2, HTR1A, ATG7, TRIM13, PXMP2, RASA1, GLRX, PRSS50, ULK1, SPPL3, TLX3, RGS3, SLC26A2, ALG2, PMFBP1, ANKHD1, TSLP, WNT7A, ZNF197, PARP3, KLLN, CFAP90, PPM1M, PCDHB2, LSMEM2, SAP30L, CPNE9, ROPN1L, AMH, BNIP1, VGLL4, RXFP3, OXCT1, PCDHGA9, GDF9, CMBL, SFSWAP, TIFAB, COL4A3, RPL6, PHF2, NME5, RPS14, C9orf152, CCNH, ZDHHC7, SCAP, SIAH3, CYSTM1, DLEC1, MEX3D, TBC1D5, IST1, LECT2, MLNR, OAZ1, RRP9, OSGIN1, RPH3A, PHYKPL, ZNF782, S100Z, SLC6A19, WDR41, EBF3, ZCWPW2, IQGAP2, SFXN1, C5orf24, UBE2QL1, C12orf43, RBM19, NBEAL2, ZNF26, B4GALT7, SRSF9, ZFHX3, ASPN, PCDHA1, ZNF501, GADL1, NOS1, ATP2C2, ADAD2, DHX37, ZC3H13, MOB3A, NRG2, HEXB, HAPLN1, CCDC60, GASK1A, P2RX2, APC, SPATA24, PCDHA10, TMEFF1, DDX4, ABCB9, SEMA3B, ADAMTS2, WDFY2, PCDHB6, DALRD3, ELP6, CFAP20DC, VILL, GPX4, RGS14, C7, CUL3, IRGM, PPP2R2D, SLC36A1, ERCC8, WDR6, ALAD, LARS2, RNASEH2B, SNCB, PCDHGA2, OR13C5, HSBP1, LHFPL4, FGF18, ZNF462, SLC25A38, UBTD2, RPL32, SBNO2, PCDHA6, AP3B1, STK32A, DHRS12, ARAP3, GPBP1, GPR150, ARHGEF28, OAS3, SLC31A1, GRM2, GPD1L, GADD45B, LIX1, CHD1, DHX38, RHBDD1, MTMR14, NNT, POU4F3, MYOT, POLE3, LRRC27, HIGD1A, FGF22, MAF, ESM1, DPYSL3, SLC19A3, ONECUT3, FEM1C, SPZ1, SLC38A9, SPINK6, DROSHA, BSPRY, DMRTA1, PRDM9, FLNB, GFRA3, CARTPT, CBY3, CSNK1A1, CDH9, EXOSC7, PDE4D, CDCP1, NIPSNAP3A, GABARAPL2, GMPPB, CCR5, TERT, PPARGC1B, NICN1, BAP1, ZFP37, MSANTD3, SERPINE2, BCL7A, ITM2C, SEC13, TKT, GZMM, NDUFS4, TGFBR2, RBM5, PCDHGA1, NME6, C9orf43, SLC16A14, FANCD2OS, KSR2, NR2F1, ANP32B, CTNNA1, TAF7, COL7A1, IFRD2, UNC119B, ITK, ZNF366, TGM4, SHOC1, CENPH, EBPL, HMGCR, CDH13, POC1A, ANXA6, ATXN2, TAF9, SPPL2B, WWC1, ACTR8, HMGCS1, MTMR12, CSNK1G2, TMEM40, HCN1, SH2B3, RHOA, TTC21A, PIWIL1, IFNA1, PCDHB4, ARID3A, KNTC1, CDC23, SMN1, SPINK7, FAM153A, GNAI2, KCTD4, KNDC1, RNF183, SLC35D2, SPMAP2, DHX30, PCDHA5, OXSM, MED10, PCDHGC5, PPIP5K2, TMEM259, SYCE1, ADRA1B, IFNA7, EDEM1, LZTFL1, THRB, MAP1B, FAM174A, SREK1, IL5, GPX3, CSF1R, IMPDH2, NCKIPSD, PRR7, GNPDA1, KPNA3, CCDC112, PXN, IARS1, SREK1IP1, RPL14, IP6K2, OR13D1, MEGF10, EPHA4, MRPL44, DOCK1, OR13F1, CCDC62, CDX1, PCDHGB2, DNER, HSPB3, MON1A, FER, SCN5A, SATB1, ZBED3, TMED9, AP1S3, TRIM14, RAB3C, NUDT7, SNX2, EFNA2, MLEC, ITGA1, CXCR6, PSD2, SMIM3, USP4, ZNF622, SEMA3G, SLC38A3, CMTM6, MCC, SLC25A2, ATP6V1G1, ITPR1, MST1R, SKP1, KDM3B, ACTBL2, SRRM4, SBNO1, ESD, TASOR, KIF20A, TMA7, LRRN1, ECM2, TBX3, STK10, CSF2, TEX264, DAW1, PRLR, OLFM4, FGD5, ABLIM3, SPINK8, DIMT1, IPO11, OR13C9, ZNF474, CCR4, OR13C2, SLC25A48, NECAB2, EIF2B1, SPHKAP, HMGXB3, CALY, INPP5A, CAMP, CALB2, KCNG4, SERPINE3, DCP1A, RICTOR, SLC36A2, SUDS3, NUFIP1, HARS2, ADAMTS16, CDO1, WNT5A, TNFSF11, COL4A4, RNF14, PITX1, KCNE4, ANKLE2, DDX46, TRIM32, PCDHB13, ENTPD3, GOLGA3, NPRL2, CCR3, DGKH, PCDHB1, FAXDC2, DTWD2, ZNF620, APPL1, CDKN2A, MTRFR, IFNE, GHR, KIF9, CTNNB1, CACNA2D3, BRIX1, HYAL3, HEMK1, MCCC2, IFNA6, CD180, PIK3R1, CFDP1, NR3C1, HAND1, CDH10, CIRBP, ARPC4, NDST1, ZNF140, NDUFS7, FCHSD1, IFNA17, APEH, NINJ1, UCN2, DDX51, IGIP, SS18L2, ZNRF1, SLC6A11, SLC31A2, HTR2A, DIAPH1, LCP1, FANCD2, SPRYD7, JAKMIP2, PCDHA2, FBLL1, BASP1, CLEC18B, KCNIP1, ARL10, SPINK5, ZNF510, ELL2, AP3D1, MRPS25, DOCK3, LRCH1, TMEM233
